Source: Rummagene, which extracts columns of genes from supplementary tables. Genes are given as human symbols even where the study used another organism, and not in the table's order.

Genes (41): AKR1C4, ALDH18A1, ANKH, CPS1, CYP3A5, DDC, DMBX1, ELOVL2, FADS1, GCKR, GLS2, ISYNA1, KYAT1, NASP, NAT2, NAT8, OPLAH, PDXDC1, PHGDH, PPM1K, PSPH, SCD, SH2B3, SLC13A5, SLC16A10, SLC17A3, SLC22A4, SLC2A9, SLC5A11, SLC5A6, SLC6A13, SLC6A20, SLC7A5, SLC7A9, SULT2A1, TDO2, THEM4, TKT, TYMP, UGT1A1, ZCWPW1
Column: aging-11-101837-s006.xlsx-Results-gene
Caption: loci in a previous study [16]. These aging and sex mQTLs are summarized in **Table S4**

Genes (54): AKR1C4, ALX3, ANKH, APOE, ASPG, BHMT, CBS, CCDC57, CPS1, CYP3A5, DDC, ELOVL2, FADS1, GCKR, GGT1, GOT2, HAO2, HPS5, KYAT1, MBOAT7, MGAM, NAT2, OPLAH, PAH, PDXDC1, PEX5L, PHGDH, PPM1K, PRODH, PSPH, RAB3GAP1, SCD, SGPP1, SH2B3, SLC13A5, SLC16A10, SLC16A9, SLC17A3, SLC1A4, SLC22A1, SLC22A4, SLC2A9, SLC6A12, SLC6A13, SLC6A20, SLC7A5, SLCO1B1, SULT2A1, TDO2, THEM4, TKT, TYMP, UGT1A1, ZCWPW1
Column: aging-11-101837-s007.xlsx-Results-gene
Caption: previous study [16]. These aging and sex mQTLs are summarized in Table S4 and **Table S5**

Paper: PMC6402508
